Source: Rummagene, which extracts columns of genes from supplementary tables. Genes are given as human symbols even where the study used another organism, and not in the table's order.

Genes (2277): PITPNM2, PJA1, GTF3A, SAMSN1, NUDCD1, CENPO, CAMKMT, SLC8A1, CSMD3, FAM186A, AMIGO3, MUC6, IQCH, NHLRC1, AXDND1, CFTR, F2RL3, NR1I2, TSC22D1, MAN2B1, PROP1, IFRD2, CCDC81, ZNF732, SLC13A1, MALRD1, RCC1L, KYAT3, SLITRK6, ZNF75A, CIITA, NME4, OR6K2, BICRA, SATB1, ZNF611, PHLDB2, PYGM, PTOV1, BPGM, CLDN20, CCDC90B, PPP1R13B, PLCH1, RCBTB1, FCN3, LRP5, ADGRA3, ZNF263, ACTN3, RAI1, TM7SF3, E2F8, FFAR1, ZNF544, ZNF808, ANKDD1B, ARID2, MYH10, RASGRP3, MX1, LATS1, CD248, KLHL34, FMO2, SLC12A9, NFIC, PARP4, NUDT9, THADA, CROCC, ZNF81, NRDE2, MYORG, TRIB3, HMCN2, MYO7A, HMGB4, ANKRD18B, GPR37, TMPRSS2, SPANXN2, OR5D14, GTF3C5, FAM168A, GAA, FURIN, ABHD15, TACR2, WIZ, GAL3ST3, COL2A1, RHBDF2, CYP11A1, FGD5, KRTAP1-1, MLNR, DNAH14, PTPRK, ELK1, C8A, DEFB131A, AASDH, TXNDC11, CCDC134, COMMD9, EVC2, TFEB, NOS2, ANK2, TUBGCP5, C10orf105, LPL, ZC3H4, COMMD3, CRIM1, CRB2, DCST2, NOTCH4, ZFAT, WT1, CHST10, CCDC136, RC3H2, LGALS13, ALDH9A1, NHSL2, CTDP1, DGKQ, REG1B, DNAH1, RASA2, EPDR1, NOM1, S100A10, ADAMTS14, KDM6A, FAM50A, SLC1A5, GLB1L2, SETD1B, TMEM247, SHF, RRM2B, GNAI2, ITGA8, NAA16, ARHGEF10, DDX5, CAP2, ANKRD26, ZNF562, MMP25, MYO18A, PPDPFL, GSN, PCCB, SLC46A3, TSHZ3, GALNT14, AAK1, DPH6, WNT2, SLAMF7, IGSF5, ARX, SLC22A4, EML6, FBP2, ITPRID2, FER1L6, WDR54, PTPRJ, SIDT1, LRRIQ4, WDR7, CIMIP4, TBX10, ZNF750, FLG, FKBP15, SLC39A13, XRCC4, CAPZA3, LAMB1, MRPS28, TMEM131L, GBP5, NCAM1, JMJD7, CDC45, RASGEF1C, ZNF799, PDE4DIP, ADAM8, ITGAE, KIN, MPHOSPH8, SREK1, SYNE2, SH3TC2, JHY, NFATC2, EHMT1, UTP20, LYPD6B, SLC37A2, ZNF626, SVIL, SLC4A11, FBRS, ARHGEF40, C16orf54, ABCA4, OR1C1, PLEKHH1, CARD10, EDA, FBXL18, CDC20B, RGL3, BIN3, MAS1L, NGRN, SSH1, CDH23, AP2A1, PIAS2, PSMG4, CLEC10A, MEIOB, AIPL1, ZNF655, ANTXRL, TACC3, KIFC2, CFAP206, LTBP2, HERC2, ALPP, ANAPC1, HMBS, ARHGEF39, EXOC6, SLC39A4, PFN2, HOOK2, TBK1, ZAN, KCNV2, LMO7, MAL, PPP6R2, XPO4, PRAG1, TRIP11, PLXND1, DENND1B, INAVA, ZNF213, TRPA1, SIM1, PLCG2, CFAP44, CPAP, PLAC1, HSD17B2, LAMA2, TRIM66, GALNT11, FAM107A, FYB1, PICK1, SHPRH, FBXL17, ERBB3, COL7A1, ERICH6, FLRT1, ANO7, PHLPP1, G3BP1, DEK, AHNAK2, EIF2AK3, PALD1, LRRC37B, DYSF, DAAM2, ZNF182, PLEKHG4B, ANKRD12, PNPLA2, RNF169, KRT10, KNTC1, PIBF1, VWA2, FAN1, CEP350, TMF1, MLIP, RBM33, EHBP1, TOGARAM2, FLG2, GPRC5B, CHRNB2, EEF1D, SULT1C2, TMC2, BEND7, MBL2, OR5J2, KDR, CERCAM, OR52E2, UMOD, LIMK2, CTSW, SEMA3G, TRAPPC14, CD47, FIRRM, ZDHHC19, AGTPBP1, GPRASP3, SH3PXD2B, DNASE1, DUS2, SLC30A6, KRT74, UTP4, PFKP, TMTC1, MAMDC2, LPCAT1, HTR1F, SORCS2, FHAD1, HDLBP, AUTS2, ZNF280B, SYNPO, SPATA3, XRCC6, TNFSF11, FCGR3B, ERCC5, PCDHGB5, IGSF9, WDR24, ZBTB10, PIP4K2A, MYH14, MTMR10, FBXO17, RP1L1, PIGB, LIPJ, HACL2, MAGEA4, DYNLRB2, MYO9B, SAMD9L, CYP27B1, CIMIP2A, RRP1B, TMEM259, ADGRG6, SOBP, DPY19L4, UGT1A5, MATN4, ARID1A, MUC19, NME9, NQO1, SSTR4, TENM3, AAR2, INPP5D, LPO, ZNF417, LYVE1, ARLN, PLXNA4, FBLN1, PTK7, ZNF469, PLCB3, ABHD12B, APBB1IP, SLC45A1, PWWP3B, SLC38A12, PEAK3, VIL1, EME2, SLC26A9, ADAD2, HARS2, MYH7B, IQSEC3, ZNF576, NSUN5, IL1R2, CLCNKB, LAMC3, RARS2, SYTL3, NOL8, MMP26, RWDD4, CYP2A7, ADGRV1, CPNE7, RASAL3, ANKRD17, HEBP1, DMRTC2, SPAG17, ARVCF, TLNRD1, LRP8, DNAAF3, RREB1, NEK9, POGZ, FHIP2A, SCAF4, RC3H1, PPCS, FGF4, TEX15, PRDM6, SMPD3, CRISP1, GAPVD1, ABCC12, SNED1, GC, SYNPR, ISL1, TMEM70, WWP2, ELF4, OSBPL8, LGALS3BP, SIPA1L1, RPUSD2, TTC17, PIK3C2G, PAK6, HS6ST2, PADI3, CR2, PRDM16, RORC, ENTPD5, SACK1F, ARHGAP24, S100PBP, RETREG2, EPHA7, RIOK3, ERICH4, CYB5R3, GLA, IGSF1, TXNDC16, CHADL, DAB2, CCNF, SLIT3, POFUT3, ADAM10, ECEL1, CEP57L1, ATXN2L, ADAMTS20, PTGFRN, GIPR, TOM1L2, AXIN2, BEND2, H2BC14, SLC22A3, BRF2, TBC1D8B, KRT5, ASXL1, KMT2D, ZFP42, STAP1, MISP, ZNF233, MYH15, ACLY, ALMS1, GASK1A, RAB17, NKPD1, SETD1A, HECTD4, METTL21A, VPS52, VPS11, TBC1D31, NANS, PTPRCAP, CFAP96, CFAP65, IFNA4, TCF3, DLK1, SYNE1, PCSK5, TGM2, ZNF616, SP100, PTCHD4, SPTBN2, PLXNA3, BCR, TAC3, SIGLEC6, NOS1, C2orf81, LMX1A, HRNR, FHIP1A, SMARCD3, FUT2, COL6A6, TRPT1, ATP13A2, MFHAS1, ADAMTS3, ZNF598, CMIP, RAG2, MAML1, DLX6, TBX5, SLC41A3, MRPS15, ALDH1L2, PCGF2, ESR1, HAO2, KRT16, FMN2, LTBP3, MYL11, ABCC11, FOCAD, HDAC2, PRSS38, SLC35G2, IL1R1, PGAP1, CAPN14, KCNH2, PKHD1L1, HYAL3, SOX8, CRYZ, TTBK1, OR9K2, SCMH1, MACF1, BMPR1B, TMEM143, ACE2, PSMG1, YAF2, MYOCD, TMC7, PCDHB13, SKI, RIMS1, PEMT, NHP2, DSCAML1, DDIT4L, XRCC5, R3HDM1, MFSD6L, KIF14, CASP8AP2, TMEM163, CASKIN1, GPATCH3, RANBP17, OR10J1, SRRM2, OR6C68, EEF1AKMT3, KANK4, HSPA1B, ARSH, ZNF260, COL27A1, ZFHX3, CNMD, SHANK3, FFAR3, EVX2, MROH7, PPFIBP2, C14orf93, THAP6, PLP2, PRDX2, CPAMD8, AMIGO1, CCKBR, VPS13D, ADORA3, ATP2B2, SCARF2, AVIL, GALNS, AMMECR1L, GTSF1, ZNF772, FSIP2, MAP3K4, ERAP2, ASB11, PDZD4, CNTN3, KCNG4, CTU2, PHC3, ERICH6B, CTBP2, DNAH7, FLYWCH1, OR5M3, SLC12A1, HSD17B13, GIMAP8, VPS8, CA13, PPP1R37, ITPR2, SERPINB6, SPATA20, GRHPR, DST, RYR3, KRTAP5-3, CFI, MAK16, HSD17B4, RNF112, CILK1, KIF13B, ZBTB7A, GNL3L, ZFHX2, ATXN7L1, RIOK2, SYNJ2, TAAR1, PIWIL3, TRPM8, RSKR, ZNF148, STK11IP, CCDC167, MXRA5, KRTAP29-1, DRC3, ATP6V0E2, FAAP20, ZFPM2, SELENOI, CPS1, KRTAP10-1, SLC4A5, MICAL3, TARS2, MYADML2, PATJ, CEP162, OSTM1, HAUS7, NRROS, SKIC2, SNRPB, DDHD1, ACTN2, TNFRSF21, ABCC10, CASZ1, TDO2, SF1, AGAP1, ZNF20, SFI1, ACE, NOTO, UNC13A, FAM110A, MYO16, CD2AP, ZNF783, PHF3, ADAM30, KRT39, HES4, ORM2, MRTFA, IP6K2, LAMB3, CUBN, SLC33A2, MCM9, IFT22, MYBBP1A, PDE11A, SLC5A3, TACC2, EPG5, NWD1, PPAN, ACTR6, PTCHD1, ADNP2, NPAP1, KRTAP16-1, MTNR1B, DAB1, EPB42, ALG1, ITIH1, SNAP47, GRIK4, EEF2K, ENG, CABIN1, MIA3, CCDC86, RFX4, DHX8, TRHR, CSGALNACT1, RPSA, CYP2A13, PDZD8, SACK1A, AKR1D1, LBX1, COPA, REXO1, MMRN2, CASR, FSTL4, WTAP, LRRC38, ZKSCAN5, ROR2, SLC26A5, NPAS1, FHOD1, MUSTN1, HK2, HCRTR1, CDON, SPTA1, TIAM1, ACSM2B, UBA5, FBXW8, FAHD1, EXOC3L4, TTC39B, ACAD11, SLC3A2, NRG1, P2RX2, SERPINI2, BTBD17, MED15, PIPOX, SCARB1, CNBD2, RSU1, AGR3, C22orf23, RHOBTB3, SDE2, STOX2, ANKRD10, PALM2AKAP2, RGS11, OTOP3, FOXF1, MMP14, NDOR1, PAQR7, CEP70, CCDC180, CNOT1, CUL7, SLC26A4, NUFIP1, CDHR1, XIRP2, DIS3L2, IL21R, SYNM, TRIML1, RSAD1, ADAMTS10, ATP2B3, PSD3, PLEKHM3, PDSS2, STARD9, NOXA1, OR10S1, PTCD1, LRRC3C, ATIC, BNIP5, TULP1, PARN, FAM181B, TTLL5, PCK2, DBF4B, STAB1, GPRIN1, TMEM232, TNFRSF8, GCOM1, UBXN6, TMEM131, MIS12, ZNF445, SEL1L2, RP1, OR5L1, CSKMT, ITPRIP, UGT2A1, HPS3, DOCK6, CEP128, MCL1, SCAF8, FANCI, RMDN2, ZNF277, SMYD4, ZSWIM2, CDK5RAP3, METAP1, KIF5B, TUT7, SSC5D, SHC1, OR13D1, SKOR1, GPR78, ANGPTL5, ATG9B, AMBRA1, WWC2, ACHE, MSTO1, SLC35H1, LLGL2, APAF1, DCHS1, MUC5B, RPL3L, SLCO4C1, ZNF74, MKI67, PTPN21, OR6C76, ASPH, MPC1L, ENDOU, NOC3L, ZNF154, SALL3, SLC6A7, MCU, MKKS, ZSWIM4, WASF3, RASSF8, RSPH14, NOC4L, MYH8, CCDC83, NEMF, SMG7, PDC, SORBS2, DGKA, KL, ANK3, ANK1, NPFFR2, GATAD2B, XRCC1, PRCP, FAM124B, CEP295NL, MBTPS2, WNT16, OR4C3, CD300A, PAG1, IQSEC1, SKA3, POLE, GIMAP6, SYF2, SSRP1, OR6P1, TMEM217, COPZ1, SART1, BCHE, MEX3A, EXD3, SPMAP2L, NKAIN1, LMAN2L, COL18A1, NUBPL, SI, RAPGEF4, PTPRG, NCOA2, KCNRG, ADCY8, GABRA2, AARS2, POM121L12, CCNT1, RAI2, CACNA1S, CCDC40, SCNN1G, WNK2, CERS1, CHST11, ATP13A3, AHR, GLI3, ARAP1, CIMAP1D, RASEF, HOGA1, ARSI, TTC6, DYRK1A, OR51B6, TRIL, ZNF837, RALGDS, GIMAP1-GIMAP5, ADAM17, COBL, RPH3AL, RADIL, ADAMTS4, ATP8B1, LDLRAD3, ERI1, EMB, NLRP4, ADAMTS18, NCKIPSD, PRR23C, CLEC7A, ADIPOR2, HSP90AA1, OTX2, FANCM, ARHGAP9, PCDHGA9, DNAH2, MAFG, ZNF217, RGPD3, RHOT2, MAGEC1, OR51I1, CFAP418, ITIH4, VRK2, DOT1L, ZNF805, ZSCAN10, FIBP, ODF2, RD3L, TINAG, HDAC1, MTRF1L, DTWD2, CSF1R, MFSD6, VAV3, AQP9, ERAP1, IFNAR2, SFRP2, ABHD14A, DNHD1, COL9A1, PAPLN, RAPGEF3, ALDOC, VGF, TMEM200C, TRIM43B, SUPT20H, APLNR, ARSA, NLRC5, DGAT2, KRIT1, ZNF676, EPB41L3, POLG, DPP6, SAMD3, TNK2, VTN, IRF8, DUSP2, HERC1, SACK1G, GOLGA2, LRRC37A3, IGFBP5, COMMD8, IL2RA, IRF2BPL, ESPNL, PLXNB3, FAM162A, LIPK, TLR5, TONSL, KIAA1755, ZDHHC14, LCP2, DDX59, CPPED1, MYO1D, NLRP12, MAP4K1, SLC9A2, TTN, INTS1, MS4A4A, HECTD3, FBXO10, ZNF747, BPIFB3, BLVRB, BEST4, ADAMTS13, BCO2, MCM7, GXYLT1, EIPR1, TBC1D10C, MARF1, GALNT7, PINLYP, TM4SF19, HTT, WNK3, MICB, KLHL27, RFT1, KIF22, NCOR2, ANKLE1, CENPX, METRNL, HDAC10, TMEM184C, ZBTB24, UGT1A4, DSPP, FGD1, CCDC88C, TGFBR3, SH3BP5, POLRMT, FXYD5, PPIP5K2, SUPT20HL1, DTL, CCDC106, SUPV3L1, BACH2, KAT14, PDE2A, ZC3H3, RNF144B, BIRC6, HEATR4, TEKT1, COA6, CAPN9, KLF10, MYH11, SLC35F3, THSD4, OR6C1, DCAF11, C1QL1, FLOT1, BIN1, PEX5L, FRYL, RSPH3, ANTKMT, MAST3, HEPH, PTF1A, HAPLN1, RPGRIP1L, LRRFIP2, ZNF888, SDCBP2, TSN, TOP3B, CLIP1, TSSK4, PLEC, OVGP1, PTPRB, WFS1, DCAF8L1, LSG1, N4BP1, RARB, ZSCAN1, FAT1, C2CD3, IER5L, ARHGAP29, KHDC3L, AASS, SHPK, BRWD1, SPIRE2, PEAR1, TGM4, BPIFB2, MFSD8, NISCH, RPE, HDAC5, ARIH2, PEX7, CCDC170, PHF11, LRP2BP, ASPM, NEB, CALHM4, MAGEB10, ADGRL2, RTCA, LARS2, PSME4, CHRNA6, BCL9L, CCDC88A, SEMA3F, TRIM8, APC, HMCN1, FCSK, MINAR1, SCAP, F9, ABLIM1, MOCS1, LRP1B, TRMT10A, ZNF862, DNAI4, KANSL1L, ZBTB32, OR51G2, STK4, GALNT9, SWSAP1, FITM1, STOM, PAH, SFTPB, LRIG2, PIGQ, TOPAZ1, OR56A1, PLEKHN1, TCHH, ZKSCAN2, WDR88, CATSPERB, NPY4R, SEMG2, ABCA13, CYFIP2, CDK11B, IL20, CHEK1, RTL9, MVD, TBC1D5, ADH1A, RNASE2, G2E3, EMID1, GCAT, SOX13, CD101, ANKFN1, FBXL4, NKRF, MAGEL2, LRTM3, METTL15, LRRTM4, DNAH12, SLAMF8, KRABD3, CPQ, FBLN2, FRAS1, MEGF8, RBMXL3, ZNF782, UNKL, SENP6, SLC25A36, ALOXE3, LIPA, COL1A2, CLN3, TSPEAR, BTN3A2, RET, PRKCA, CFAP119, IFI44, FRMD4B, PIKFYVE, PTCHD3, RHCG, SLC39A12, TMPRSS6, EPPK1, SCN10A, DAO, DHRS9, LRBA, ZNF662, OR4N5, TNFSF13, RHBDD1, IGFN1, BRSK2, GCNA, FAM227B, B3GLCT, CDHR2, MYO7B, APOL2, RAB40A, PPARGC1B, MTUS1, GPR139, SGSM3, FAM124A, RINL, SPAG16, SHKBP1, KCNN4, ECI1, EPPIN, DHRS7B, ART1, IDUA, GSR, TRPM7, TWNK, CDK5RAP2, MNX1, UGGT2, GPR68, RAB44, EIF4G2, TSGA10, FLNA, KRT19, CHD1, CORO2B, SEC16A, RYR2, FBXO30, KIF26A, ZSWIM3, CCDC80, KNG1, RGS22, ENTR1, CYP21A2, NUS1, GJA8, DAXX, RNF225, TMEM178B, DAGLA, SHC4, SLC45A4, PLCH2, LY6D, COL4A3, ZBTB47, IL16, CAPS, NODAL, TPGS1, F7, MT1M, ZBED1, CRYBG3, NBPF9, IRAG1, PSME1, LMNTD2, CFAP54, VRTN, SLC23A3, PMS2, SPTBN5, UGT2B15, AMACR, CRNN, ZBTB4, COG2, SRRM5, APBB3, TAS1R3, TRIM29, TMEM175, CDH7, IGF2R, SGSM1, WWC3, PKDREJ, TRANK1, TOP2B, GRIA1, ZNF609, CNTD1, DMXL2, RAET1L, MAP3K12, CARD11, AKNA, MIER2, SVEP1, GAB3, UGT1A8, MVB12A, PDILT, OTOGL, MUC12, UBD, S100A6, PDK4, ABCC3, ENTPD6, C10orf53, MOGS, TEKTIP1, OTOG, NOX3, LSS, CEL, POLR2A, PYGB, ANKRD63, SEC14L3, HS3ST6, LRMDA, NKX3-2, SLC12A4, CALY, GPLD1, CFAP74, CNTNAP2, ZNF286A, CATSPERT, PHF2, SELENOT, DDX54, PLEKHA6, CCDC74A, CLEC2A, DEUP1, SPSB4, KIF26B, BPIFB4, IL17RB, TG, YEATS2, TRIM23, MTDH, TOR2A, NT5M, SGCE, NAALADL1, NACA, SIRT6, ESRP2, LRPPRC, MDFIC, OPN5, C1QC, KIAA2013, CST3, KRT37, MBD2, ACOT11, KATNAL2, TIGD6, DNMBP, TMEM215, BPTF, EML3, ADH4, LRGUK, ZNF117, IL17RE, USO1, TNFRSF18, ODF2L, SRPX2, ZSCAN21, LMO1, SPEM2, SCN7A, KAT2A, KLHL30, DNASE2B, FLNC, SATL1, ABCA8, ERGIC2, DNAH3, DNAH17, CXorf58, MIPEP, RSBN1L, RIN2, MMP17, LAMA3, NUCB1, MIA2, IL11, KCNT1, RIMBP3, ASPHD2, TCF4, MAP7, LFNG, BCAM, CHRNB4, FAM186B, ACACB, TTC29, ZGRF1, SLIRP, CEP290, CENPN, FAM90A1, RNF212, KLHL17, EXOC6B, LSMEM2, KRTAP10-6, SLC25A38, C5orf34, ITFG2, ZNF292, PRR14, CARNS1, FFAR2, ARHGEF16, PRUNE2, AGRN, MCC, SYNDIG1, C1orf54, EPN3, TUBA3C, KRT3, TRMT44, NACAD, ARFGEF3, EHD1, TTLL7, CEP250, AHNAK, OR4M1, EIF2B5, AP4B1, AGBL3, LGALS9B, DGLUCY, CAPN13, SERPIND1, ERF, POGLUT1, HIPK4, TBC1D8, GPRIN3, SULT2B1, NELL2, LDLR, HRC, COL22A1, KCNK2, ACOT12, TCEAL4, PHYKPL, LRCH4, PHYHIPL, DOK7, LDHC, UNC93B1, CEP126, DNAH5, ACAT1, ADAMTS19, ST18, TOGARAM1, SCUBE3, KLLN, AQP12B, IL32, PRSS56, CLDN17, C1orf116, ABI3, TRIM58, SCFD2, RGPD4, MANEAL, ZNF500, MYL5, OPN1LW, TNS1, FOXQ1, RELN, GPRIN2, PCDHGA5, SIGLEC1, GLOD4, INHBE, GATA4, ZNF689, FMN1, COL6A3, KBTBD2, PPP1R18, VWA3A, ATP5MC1, INMT, FOXO6, LRRC56, HSCB, OR10P1, PRR36, SORBS3, AEN, XIAP, TUSC1, BDNF, SCNN1D, PLCE1, HIVEP3, ZDHHC18, TLR7, C10orf71, CWF19L2, DAP3, MYO15A, AQR, UNC80, STPG4, MYH3, CDH6, ZNF280D, KLHDC7B, NKX6-3, CPXM2, PTPRS, MXRA8, PKHD1, DDX20, HAND2, F13A1, CADM1, MET, SHISAL2A, NGF, DACT3, SLITRK3, ANO10, CCDC77, USP34, MAP3K19, TTC28, GRWD1, NPHP3, ATP6V1F, ADAM19, SPMIP4, ZNF559, GAL3ST4, CLEC2D, HBS1L, TGM6, CCP110, CBR1, CATSPERG, CRACDL, PROSER1, SIN3B, IL4R, AOC2, SCN5A, CELSR3, LGI2, RRM2, COG1, KCNK7, SPATA9, CCDC120, HELZ2, CCDC171, FTCD, AHDC1, SHANK2, C19orf81, DDX11, ITPR3, MSH3, PCGF6, PPAT, CEP170B, SYCP1, ZRANB3, ELOA, LVRN, PDGFRB, ZNF185, PKD1, COL4A5, TTC21A, USP24, ENAH, DLX3, KCTD18, PODNL1, RAPGEF2, EPHA2, PACC1, XKRX, TBC1D23, TMPRSS9, FOXD4, SNX32, HTRA3, INCENP, HGFAC, VSX1, PROX1, SIRT1, PLEKHJ1, DYNLT4, SLC38A10, MAB21L2, SPAST, PRICKLE1, CEP83, GPC5, BRPF1, ACYP2, CLK1, RBM11, FSCN2, ADAT3, PUS3, HTR6, CTSA, ARHGAP4, ABI3BP, ZNF106, PRR12, RNASE8, MYOM1, HPS1, HERC6, PGGHG, GPR151, GARIN5A, ANKRD61, ZFP28, MYH6, PLAU, CYP2W1, EPHB2, CYP26B1, KICS2, ZNF484, ABCB6, HIRA, CREB3L2, FAM234B, PSMD2, DOP1B, MYL1, TIMCC, FZD1, CACNA1D, KCNS3, CLDN34, TMEM44, KRTAP9-1, FIGNL2, CCDC33, GNGT2, SH2B3, DOCK9, ZSCAN20, NLRP9, ARL11, ABCA3, NAT14, TMEM132C, PRX, IARS1, EPS8L2, C2orf76, PMPCB, LAD1, TGFBI, ALPL, PIWIL4, TMEM150A, BBS4, ZNF41, PIK3C2A, ZNF423, USP31, ATG9A, PTCD3, KCP, PM20D1, HENMT1, DACH1, SRD5A2, PGBD1, CD6, CYSRT1, TSPOAP1, MEGF6, MAGEA10, PLCD1, KIAA1217, PLA2G3, DNAH6, LPP, PGAM2, SETX, MAP3K15, MGLL, RO60, DOCK8, ZSCAN5A, DHX57, ZNF570, TNRC6C, ITIH6, TRIM5, OR51B2, IFT140, REV1, ZNF280C, MPG, DOK3, KCNK10, HABP2, GRID2IP, RAD51AP1, EP400, NAPSA, FOXI1, CDKAL1, FRMPD3, MEMO1, PADI4, ZC3H11D, TPP2, ZWILCH, RPL8, CLNK, NXPE4, DLG1, PLD4, LAMB4, C1GALT1C1L, EFHC1, CREBBP, PSKH1, TLCD2, EP300, GLT1D1, IRAK3, CCNDBP1, MORN1, ACP5, CX3CR1, FCHSD1, CNTNAP1, MRPL30, TMUB1, GMCL1, FUNDC2, SPATC1L, SH2D3C, ADAM12, TRAF5, NONO, TTC12, GNG4, MEI1, CARD14, PLPPR3, ARL13A, TNS2, FAT4, BORCS6, TBC1D15, SNIP1, CFH, SERPINA12, CFDP1, DMXL1, TRIM21, SAXO4, CTTN, RYR1, DNAH8, LHPP, HEPHL1, TES, CCDC158, GMIP, CADPS2, ROBO4, COL16A1, C16orf96, COL12A1, ZNF804B, SSB, RPAP1, PRXL2B, CBLC, MROH2A, GCFC2, RFPL3, FSCN3, TRIM16, ENPEP, ZBTB5, MCM2, NBR1, ARMCX4, HHLA1, SLFN5, GSE1, SLC43A1, FAAP100, TMPRSS4, NOTCH2, DCBLD2, ZNF174, SLC2A4, MAGI1, VGLL4, ATXN7L2, ANTXR1, NTSR2, CHRDL2, NR1D1, POLR3A, CFAP90, PIK3CD, NOTCH3, EPS8, IFT25, KIF18A, ZNF589, PHEX, POLM, NIPSNAP2, CENPT, NUTM2G, SALL1, RBFA, GARRE1, MRPS35, LRRC26, TRAF1, TMEM145, ABCA6, HNF1A, PNMA3, ULK1, CWC25, FGR, GLTPD2, ARHGAP42, SCCPDH, GUF1, ARHGAP11A, SLC39A5, RECK, PCSK4, PPL, NDRG1, BHLHE41, IFI35, TOP1MT, LRTOMT, TTC5, CDC7, NOD1, FMNL2, LAMA1, ZBTB7C, ZNF71, C15orf40, TJP3, EDA2R, UPB1, VIPR2, RPL9, XDH, MAGEB1, CASQ2, COL9A2, ANO5, PTPRU, LRRC75B, TXNIP, CPD, CYB5R4, LAMC1, MAPK8IP2, ITGB1BP1, SAPCD1, OTOF, PPP2R3C, ZNF35, RCC1, EPHB1, LCE1A, TNFRSF10A, PLEKHG6, P4HA3, PKD1L2, BYSL, MAST2, UBXN8, PEX11B, LONRF1, ZNF136, POFUT4, WAS, RAB3IL1, URB1, NR1H3, CCDC51, VASH2, NOX4, EYS, ATG2A, CD36, OR6X1, PGCKA1, CST5, SLC39A11, ANKAR, RXRB, TBX4, CDRT15L2, MEDAG, CPT2, MN1, CIDEC, SIPA1L3, MAP3K6, MPRIP, LGALS16, DAGLB, PRRC2B, SHC3, GRIN2C, IL3RA, HIP1R, PROSER2, ANKRD35, SLC9A4, ZNF614, NTRK1, OVCH1, DPF1, TBX21, CEP192, FOXL1, SLC6A15, NCOA6, PAK4, CCDC157, SPATA31D1, TRPM4, GPATCH8, RTN4IP1, LTN1, TMEM102, CHD7, ITGAX, PNLDC1, BECN2, DCHS2, PLCXD1, ABCA1, AP4M1, LMF2, PITPNM1, DYNC2LI1, TPO, HDHD5, PHLPP2, CDK20, CACNA1B, LETM2, CDKL5, HMGXB3, ALDH3B2, MID1, NIBAN3, RNF39, MYCBPAP, NEU4, RABGGTA, DIS3, USP54, PEPD, GRAMD2B, HEATR5A, FGB, MAN1B1, GJC2, CBFA2T3, MCTS1, SEZ6L2, POP1, ARR3, TMC5, FBXW12, EXPH5, C9orf72, ADGRG1, KAZN, ZNF83, WDR49, OR6B3, AJUBA, NELL1, RXFP1, RBP3, FCRL3, C14orf132, RPF2, DHX38, AMER3, ZZEF1, KY, GPR152, SPDEF, YAP1, NXNL1, NDST4, CLIC2, VWA5B1, KMT2B, PLXNB2, KDM5B, ZNF227, SLC44A2, CACNA1F, COMMD2, ETFDH, FBH1, PPFIBP1, ULK4, IL9R, ADGRG4, SCRIB, LIPM, RAD51AP2, PPP1R9A, CDC25A, KIF21B, ECHDC1, BLTP2, PRR18, PDE3A, RXFP2, ANXA13, FAM168B, AKAP12, OR4K1, KLC3, SMARCAL1, ZNF660, TP53TG5, P2RY4, BLNK, DTX4, MCM8, PTPN7, VPS35L, JSRP1, ATG16L2, ZNF787, PCDHGA8, RNF103, SREBF2, PCDHB16, SCARF1, PALLD, GAK, OR8U3, NLRP13, CLDN16, SPINK1, RCN2, CELSR1, WNT10A, DOP1A, CGN, OBSL1, PDCD4, PRLR, CUL2, RSPH1, SAMD5, EBNA1BP2, PHOSPHO1, PLEKHM2, PTPN3, MEFV, PHACTR2, SLC52A1, SLC4A4, AKAP6, FAT3, PLD1, UQCRH, AKAP1, LMTK1, NT5C3A, TIE1, CACNG6, YIPF3, KIAA0319, DSG2, NF2, OBSCN, TTLL2, GRAMD1A, DNTT, DCUN1D4, LRCH1, IVL, ZW10, RPAIN, SULT1A1, XIRP1, INSRR, CACNA1H, STAR, CFAP46, LMF1, HELZ, MBP, MTREX, ESPN, TMEM151A, BAD, SPATA6, MGA, ANO8, NELFE, SIK1, ARHGDIA, PRR14L, DDX21, RANBP9, PHLDB3, GLI2, SPMIP7, TICRR, SGIP1, EN1, VPS45, RAD9A, ZNF425, SORD, ACSM2A, MUC16, C1QTNF6, KANK2, OSBPL5, PTCH1, UNC13C, TSR1, CHML, PIEZO2, FGF22, PKD1L1, MSH2, MTO1, SCN1A, DHRS2, DOK1, ADGRB3, ZNF528, RETNLB, IGSF22, WEE2, NWD2, FCF1, EEPD1, NUP210L, SQLE, POM121C, FNDC11, PRRC2A
Column: 438_2022_1980_MOESM4_ESM.xlsx-List_of_variants-Supplementary_File_4_Genes_and_variants_identified_in_the_28_DDH_families
Caption: Supplementary file4 (XLSX 331 KB)

Genes (7): SARAF, ANKRD24, MFF, ZNF185, USP4, TYRO3, CHCT1
Column: 438_2022_1980_MOESM7_ESM.xlsx-CNV_variants-Unnamed_2
Caption: Supplementary file7 (XLSX 10 KB)

Paper: PMC9938029 (part 2 of 2)
